Paper: PMC9444139
Source: Rummagene, which extracts columns of genes from supplementary tables. Genes are given as human symbols even where the study used another organism, and not in the table's order.

Column: Table5.DOCX-0-Nearest_Gene
Caption: Click here for additional data file
Genes (14): CNKSR3, ECE1, MTHFR, ASAH1, PHLPP1, RGL3, ZSWIM5, FAT4, DSEL, ASIC2, RARS2, EPB41L1, CUX2, PRAMEF12

Column: Table4.DOCX-0-Nearest_Gene; Table4.DOCX-0-Nearest_Gene_1; Table2.DOCX-0-Nearest_Gene
Caption: Click here for additional data file
Genes (30): COBLL1, TRAM2, ADIPOQ, GSDMC, GNL3, THADA, CMIP, PSMD3, PLAGL1, LEPR, ACHE, SERPINE1, HCAR2, PDE3A, CDH13, SLC32A1, PEPD, RPN1, LYPLAL1, MCEMP1, PPARG, TSC22D2, SF3B5, BMAL1, GCKR, TRIB1, ZFP36L2, VEGFA, CDK6, CCNL1
